Gene lists read by software from the paper's tables and supplementary files (Rummagene). Names were converted to human gene symbols, whatever the organism studied; row order is not kept.

Genes (6): SRSF6, RBM5, NONO, RBM39, SRSF1, SRSF3
Column: v1.xml-Table_1-splicing_factors

Genes (13): HRAS, CDK5RAP2, HOXA9, TJP1, PTEN, RFX1, BCL2L11, BIN1, TP53, MKNK2, HIRA, MAX, PKM
Column: v1.xml-Table_1-target_genes

Paper: PMC13802290
